Paper: PMC8040899
Source: Rummagene, which extracts columns of genes from supplementary tables. Genes are given as human symbols even where the study used another organism, and not in the table's order.

Column: jcav12p2982.nxml--Symbol
Caption: Figure 4A, 76 survival-associated DEAS events were identified (P < 0.05), which accounted for 0.**1**  The detailed information of the 10 AS events in the prognostic modelURGCPCD58SLC38A1FBXL12HM13ERGIC3ADNPMGAT1ENDOVGBGT1
Genes (10): ADNP, HM13, FBXL12, CD58, ERGIC3, URGCP, ENDOV, SLC38A1, GBGT1, MGAT1
